Paper: PMC13639000
Gene lists read by software from the paper's tables and supplementary files (Rummagene). Names were converted to human gene symbols, whatever the organism studied; row order is not kept.

Column: 41540_2026_795_MOESM1_ESM.xlsx-ST6-Supplementary_data_6_-_List_of_genes_expressed_in_cardiomyocytes_according_to_The_Human_Protein_Atlas_HPA
Genes (893): A2M, ABCC9, ABI3BP, ACE2, ACKR1, ACKR2, ACKR3, ACKR4, ACTA1, ACTA2, ACTB, ACTC1, ACTG1, ACTN2, ACVR1, ACVRL1, ADAM8, ADAMTS1, ADAMTS13, ADAMTS15, ADAMTS17, ADAMTS4, ADAMTS5, ADAMTS7, ADAMTS8, ADAMTSL2, ADAMTSL3, ADAMTSL4, ADAMTSL5, ADCY1, ADGRE5, ADIPOQ, ADM, ADORA1, ADORA2A, ADRA1A, ADRA2A, ADRA2B, ADRA2C, AFAP1L2, AGER, AGT, AGTR1, AHCY, AIF1, AKAP9, ALDOA, ALOX15, ALOX5, ALOX5AP, ANGPT1, ANGPT2, ANGPTL2, ANGPTL4, ANGPTL7, ANK2, ANKRD2, ANPEP, ANXA1, ANXA2, ANXA3, ANXA6, AOC3, AP3B1, APBB2, APLP1, APOE, APOL2, APOL3, APP, ARG2, ARRB2, ATG16L2, ATP1A2, ATP1A3, ATP1B1, ATP1B2, ATP2B4, B4GALT1, BAD, BCL3, BCL6, BDKRB1, BDKRB2, BICD1, BLOC1S4, BMP10, BMP2, BMP4, BMP5, BMP6, BMP7, BSG, BTK, C1GALT1C1, C1QBP, C1QTNF1, C1QTNF4, C2CD4B, C3, C3AR1, C4A, C4B, C5, C5AR1, C5AR2, CACNA1C, CACNA1G, CACNA1H, CACNA2D1, CACNB2, CALCOCO2, CALD1, CAMK1D, CAMK2D, CANX, CAPG, CAPZA1, CASP4, CASQ2, CAV1, CAV3, CCDC80, CCL11, CCL14, CCL19, CCL2, CCL20, CCL21, CCL26, CCL3, CCL4L2, CCL5, CCL8, CCNT2, CCR10, CCR5, CCR7, CCRL2, CD109, CD14, CD163, CD177, CD209, CD34, CD36, CD38, CD4, CD40, CD44, CD55, CD59, CD68, CD86, CD9, CDHR3, CDK1, CDO1, CEACAM1, CEBPB, CELA2A, CHI3L1, CHMP1A, CHMP1B, CHMP2A, CHMP2B, CHMP4A, CHMP4B, CHMP4C, CHMP5, CHMP6, CHRD, CHRNE, CHST1, CHUK, CIITA, CKMT2, CLCF1, CLDN1, CLDN9, CLEC7A, CLIC1, CMKLR1, CMTM3, CMTM5, CMTM7, CMTM8, CNTF, CNTFR, COL11A2, COL12A1, COL13A1, COL14A1, COL15A1, COL1A1, COL1A2, COL23A1, COL24A1, COL28A1, COL3A1, COL4A1, COL4A2, COL4A3, COL4A4, COL4A5, COL4A6, COL5A1, COL5A2, COL5A3, COL8A1, COL8A2, COL9A1, COLGALT1, COLGALT2, COLQ, COMP, CREB3L1, CRHBP, CRLF1, CRYAB, CSF1, CSF1R, CSF2RA, CSF2RB, CSF3, CSF3R, CSRP1, CSRP3, CTF1, CTNNA3, CTSG, CTSK, CTSL, CTSS, CX3CR1, CXADR, CXCL1, CXCL10, CXCL11, CXCL12, CXCL13, CXCL14, CXCL16, CXCL2, CXCL3, CXCL6, CXCL8, CXCL9, CXCR1, CXCR4, CXCR5, CXCR6, CYBA, CYP1B1, CYP26B1, DDR2, DES, DGKE, DGKG, DGKH, DGKI, DGKQ, DMTN, DOCK11, DOCK6, DOCK8, DPP4, DTNA, DYNLT1, EBI3, ECM1, ECM2, EDEM2, EDN1, EDN2, EDNRA, EDNRB, EEA1, EFEMP2, EFNB2, EFNB3, EGFLAM, EGFR, EHD2, EIF3F, EIF3G, ELANE, ELF3, ELN, EMD, EMILIN1, EMILIN2, ENG, EPHA2, EPHB2, EPHB6, EPOR, EPS15, ERO1A, EXT1, F10, F11R, F13A1, F2R, F2RL1, F2RL2, F2RL3, F3, F5, F8, FAM3C, FAP, FBLN1, FBLN2, FBLN5, FCER1G, FCN3, FERMT3, FGA, FGF12, FGF2, FGL2, FIBP, FKBP10, FKBP1B, FLNA, FLOT1, FLRT2, FN1, FOLR2, FOS, FOXC1, FOXC2, FPR2, FPR3, FURIN, FUT8, FXYD1, FYN, FZD4, GAA, GAL, GAMT, GAS2, GATA2, GATA3, GBP1, GBP5, GDF10, GDF15, GDF6, GFAP, GFRA1, GFRA3, GGT5, GJA1, GJA5, GJC1, GNA13, GNA14, GNA15, GNAO1, GNAS, GNG2, GPD1L, GPER1, GPI, GPM6B, GPR17, GPR35, GPR68, GREM1, GRIP2, GRN, GSDMD, GSK3B, GSN, HABP2, HAMP, HAPLN2, HAS1, HAS2, HAVCR2, HAX1, HBD, HCFC2, HCN4, HDAC4, HDAC9, HFE, HIF1A, HLA-DRB1, HMG20B, HMGB1, HMGB2, HMOX1, HNRNPA0, HP, HPN, HPR, HPS4, HPS5, HRC, HRH1, HSBP1, HSPA1A, HSPA1B, HSPB1, HYAL1, ICAM1, IFI16, IGFBP4, IKBKG, IL10, IL10RA, IL11RA, IL13RA1, IL15, IL15RA, IL16, IL17B, IL17RA, IL17RB, IL17RD, IL17RE, IL18, IL18BP, IL18R1, IL1B, IL1R1, IL1R2, IL1RAP, IL1RN, IL20RA, IL27RA, IL2RB, IL32, IL33, IL33R, IL34, IL3RA, IL4R, IL6, IL6R, IL7R, ILK, INHBA, INHBB, IRAK2, IRF1, IRF2, IRF5, IRF7, ITGA2, ITGA2B, ITGA4, ITGA5, ITGAL, ITGB1, ITGB2, ITGB3, ITPR1, ITPR2, ITPR3, JMJD1C, KCNA5, KCND3, KCNE1, KCNE3, KCNE4, KCNH2, KCNIP2, KCNJ2, KCNJ3, KCNJ5, KCNQ1, KIF9, KIT, KITLG, KLHL41, KLRG1, KPNA2, LACC1, LAMB1, LAMB2, LAMB3, LAMP1, LAMTOR5, LAT, LCK, LCP1, LCP2, LDLR, LEFTY2, LEPR, LGALS9, LIAS, LIF, LIFR, LIG4, LIPA, LMOD1, LMOD2, LMOD3, LOX, LOXL2, LOXL3, LOXL4, LRRC32, LTB, LTB4R, LTBP1, LTF, LUM, LY75, LYN, MAFF, MAFG, MAFK, MB, MCTS1, MDK, MERTK, MFAP4, MFGE8, MFN2, MGAT1, MGAT4A, MGAT4C, MGLL, MICAL1, MIF, MITD1, MMP11, MMP14, MMP15, MMP17, MMP19, MMP2, MMP21, MMP25, MMP28, MMP9, MMRN1, MOG, MPV17, MPZL3, MRC1, MYBPC1, MYBPC3, MYC, MYD88, MYH11, MYH14, MYH3, MYH6, MYH7, MYH9, MYL12A, MYL3, MYL4, MYL6, MYL6B, MYL9, MYLK, MYLK3, MYO1E, MYOF, MYOM1, MYOM2, MYOM3, MYOT, MZB1, NAIP, NAMPT, NBL1, NCAM1, NDNF, NECTIN1, NECTIN2, NEDD4, NEDD4L, NFAM1, NFE2, NFE2L2, NFKB1, NFKB2, NFKBID, NFKBIZ, NID2, NINJ1, NKX2-5, NLRC4, NLRP1, NOS3, NOTCH1, NOTCH2, NOX4, NPC1, NRG1, NRP1, NRP2, NTN4, NTNG2, NTRK3, NUCKS1, NUP153, NUPR1, OGG1, OLFML2A, OLFML2B, OLR1, OSM, OSMR, P2RX1, P2RX3, P2RX4, P2RX6, P2RX7, P2RY12, P2RY8, P3H4, P4HA1, PABPC4, PABPN1, PAPSS2, PARK7, PARP10, PARP4, PARP9, PBXIP1, PC, PCBP1, PCSK5, PDGFB, PDGFRA, PDHB, PDIA6, PDPK1, PEAR1, PGAM2, PGK1, PHB2, PIK3CA, PIK3CD, PIK3CG, PIK3R1, PIK3R5, PKP2, PLA2G4A, PLA2G4C, PLA2G6, PLAT, PLAU, PLAUR, PLCG2, PLD3, PLEK, PLGRKT, PLN, PLSCR1, PNMA1, POLB, POSTN, POU5F1, PPP1R13L, PRCP, PRDX2, PRDX4, PRDX5, PRKACA, PRKAR1A, PRKAR2B, PRKCD, PRKCH, PRKD1, PRKG1, PROK2, PRTN3, PSTPIP1, PTAFR, PTBP1, PTGER2, PTGER3, PTGER4, PTGFR, PTGIR, PTGS1, PTGS2, PTN, PTPN6, PTPRQ, PTX3, PXDN, PYCARD, QSOX1, RAB1A, RAB27A, RAB43, RAB7A, RAD51B, RAN, RARRES2, RBPJ, RCC1, RCSD1, REL, RELB, RIPK1, RIPK2, RNF207, RPS6KA5, RRAGA, S100A10, S100A8, S1PR3, SAA1, SAA2, SCG2, SCN1B, SCN2B, SCN3B, SCN4B, SCN5A, SCYL3, SECTM1, SELE, SELP, SELPLG, SERPINA1, SERPINA3, SERPINA5, SERPINB2, SERPIND1, SERPINE1, SERPINE2, SERPINF2, SERPING1, SERPINH1, SFRP2, SGCA, SH2B2, SH2B3, SH3PXD2B, SIGLEC1, SLAMF8, SLC11A1, SLC1A5, SLC20A2, SLC39A8, SLC3A2, SLC4A3, SLC6A8, SLC7A11, SLC8A1, SLC9A1, SMOC1, SMPD1, SMPX, SMTN, SNTA1, SNTB1, SOSTDC1, SOX9, SPCS1, SPCS3, SPINK5, SPINT1, SPINT2, SPOCK2, SPP1, SPTBN4, SSPN, ST3GAL1, ST3GAL3, ST3GAL4, ST6GAL1, ST6GALNAC2, ST6GALNAC3, ST6GALNAC4, ST7, STAB1, STAC2, STAC3, STAT3, SULF1, SULF2, SYK, SYNM, TBX2, TBX20, TBX3, TBX5, TBXA2R, TCAP, TEC, TFPI, TFPI2, TFRC, TGFB2, TGFB3, TGFBI, TGFBR1, TGFBR3, THBD, THBS1, THEMIS2, THSD4, TICAM1, TIMP1, TIRAP, TLL2, TLR2, TLR3, TLR4, TLR5, TMC8, TMEM38B, TMOD1, TMOD2, TNF, TNFAIP3, TNFAIP6, TNFRSF11B, TNFRSF14, TNFRSF1B, TNFSF10, TNFSF13, TNFSF13B, TNFSF14, TNFSF4, TNNC1, TNNC2, TNNI1, TNNI3, TNNI3K, TNNT1, TNNT2, TNNT3, TNXB, TOLLIP, TP53, TPCN1, TPCN2, TPM1, TPM3, TPM4, TPST1, TRDN, TREM1, TREX1, TRIL, TRIM16, TRIM55, TRIM63, TRPM4, TRPV1, TSKU, TSLP, TSPAN2, TSPAN32, TTN, TUSC2, TWSG1, TYMS, UNC13D, UTRN, UVRAG, VAMP8, VAV1, VAV3, VCAM1, VEGFA, VPS28, VPS33B, VPS37D, VPS45, VTA1, VWA1, VWF, WAS, WNT10B, WNT2B, WNT5A, WNT5B, WNT9A, WT1, YWHAE, ZC3H12A, ZFP36, ZFPM2, ZNF580, ZNF639

Column: 41540_2026_795_MOESM1_ESM.xlsx-ST6-Unnamed_1
Genes (892): A2M, ABCC9, ABI3BP, ACE2, ACKR1, ACKR2, ACKR3, ACKR4, ACTA1, ACTA2, ACTB, ACTC1, ACTG1, ACTN2, ACVR1, ACVRL1, ADAM8, ADAMTS1, ADAMTS13, ADAMTS15, ADAMTS17, ADAMTS4, ADAMTS5, ADAMTS7, ADAMTS8, ADAMTSL2, ADAMTSL3, ADAMTSL4, ADAMTSL5, ADCY1, ADGRE5, ADIPOQ, ADM, ADORA1, ADORA2A, ADRA1A, ADRA2A, ADRA2B, ADRA2C, AFAP1L2, AGER, AGT, AGTR1, AHCY, AIF1, AKAP9, ALDOA, ALOX15, ALOX5, ALOX5AP, ANGPT1, ANGPT2, ANGPTL2, ANGPTL4, ANGPTL7, ANK2, ANKRD2, ANPEP, ANXA1, ANXA2, ANXA3, ANXA6, AOC3, AP3B1, APBB2, APLP1, APOE, APOL2, APOL3, APP, ARG2, ARRB2, ATG16L2, ATP1A2, ATP1A3, ATP1B1, ATP1B2, ATP2B4, B4GALT1, BAD, BCL3, BCL6, BDKRB1, BDKRB2, BICD1, BLOC1S4, BMP10, BMP2, BMP4, BMP5, BMP6, BMP7, BSG, BTK, C1GALT1C1, C1QBP, C1QTNF1, C1QTNF4, C2CD4B, C3, C3AR1, C4A, C4B, C5, C5AR1, C5AR2, CACNA1C, CACNA1G, CACNA1H, CACNA2D1, CACNB2, CALCOCO2, CALD1, CAMK1D, CAMK2D, CANX, CAPG, CAPZA1, CASP4, CASQ2, CAV1, CAV3, CCDC80, CCL11, CCL14, CCL19, CCL2, CCL20, CCL21, CCL26, CCL3, CCL4L2, CCL5, CCL8, CCNT2, CCR10, CCR5, CCR7, CCRL2, CD109, CD14, CD163, CD177, CD209, CD34, CD36, CD38, CD4, CD40, CD44, CD55, CD59, CD68, CD86, CD9, CDHR3, CDK1, CDO1, CEACAM1, CEBPB, CELA2A, CHI3L1, CHMP1A, CHMP1B, CHMP2A, CHMP2B, CHMP4A, CHMP4B, CHMP4C, CHMP5, CHMP6, CHRD, CHRNE, CHST1, CHUK, CIITA, CKMT2, CLCF1, CLDN1, CLDN9, CLEC7A, CLIC1, CMKLR1, CMTM3, CMTM5, CMTM7, CMTM8, CNTF, CNTFR, COL11A2, COL12A1, COL13A1, COL14A1, COL15A1, COL1A1, COL1A2, COL23A1, COL24A1, COL28A1, COL3A1, COL4A1, COL4A2, COL4A3, COL4A4, COL4A5, COL4A6, COL5A1, COL5A2, COL5A3, COL8A1, COL8A2, COL9A1, COLGALT1, COLGALT2, COLQ, COMP, CREB3L1, CRHBP, CRLF1, CRYAB, CSF1, CSF1R, CSF2RA, CSF2RB, CSF3, CSF3R, CSRP1, CSRP3, CTF1, CTNNA3, CTSG, CTSK, CTSL, CTSS, CX3CR1, CXADR, CXCL1, CXCL10, CXCL11, CXCL12, CXCL13, CXCL14, CXCL16, CXCL2, CXCL3, CXCL6, CXCL8, CXCL9, CXCR1, CXCR4, CXCR5, CXCR6, CYBA, CYP1B1, CYP26B1, DDR2, DES, DGKE, DGKG, DGKH, DGKI, DGKQ, DMTN, DOCK11, DOCK6, DOCK8, DPP4, DTNA, DYNLT1, EBI3, ECM1, ECM2, EDEM2, EDN1, EDN2, EDNRA, EDNRB, EEA1, EFEMP2, EFNB2, EFNB3, EGFLAM, EGFR, EHD2, EIF3F, EIF3G, ELANE, ELF3, ELN, EMD, EMILIN1, EMILIN2, ENG, EPHA2, EPHB2, EPHB6, EPOR, EPS15, ERO1A, EXT1, F10, F11R, F13A1, F2R, F2RL1, F2RL2, F2RL3, F3, F5, F8, FAM3C, FAP, FBLN1, FBLN2, FBLN5, FCER1G, FCN3, FERMT3, FGA, FGF12, FGF2, FGL2, FIBP, FKBP10, FKBP1B, FLNA, FLOT1, FLRT2, FN1, FOLR2, FOS, FOXC1, FOXC2, FPR2, FPR3, FURIN, FUT8, FXYD1, FYN, FZD4, GAA, GAL, GAMT, GAS2, GATA2, GATA3, GBP1, GBP5, GDF10, GDF15, GDF6, GFAP, GFRA1, GFRA3, GGT5, GJA1, GJA5, GJC1, GNA13, GNA14, GNA15, GNAO1, GNAS, GNG2, GPD1L, GPER1, GPI, GPM6B, GPR17, GPR35, GPR68, GREM1, GRIP2, GRN, GSDMD, GSK3B, GSN, HABP2, HAMP, HAPLN2, HAS1, HAS2, HAVCR2, HAX1, HBD, HCFC2, HCN4, HDAC4, HDAC9, HFE, HIF1A, HLA-DRB1, HMG20B, HMGB1, HMGB2, HMOX1, HNRNPA0, HP, HPN, HPR, HPS4, HPS5, HRC, HRH1, HSBP1, HSPA1A, HSPA1B, HSPB1, HYAL1, ICAM1, IFI16, IGFBP4, IKBKG, IL10, IL10RA, IL11RA, IL13RA1, IL15, IL15RA, IL16, IL17B, IL17RA, IL17RB, IL17RD, IL17RE, IL18, IL18BP, IL18R1, IL1B, IL1R1, IL1R2, IL1RAP, IL1RN, IL20RA, IL27RA, IL2RB, IL32, IL33, IL33R, IL34, IL3RA, IL4R, IL6, IL6R, IL7R, ILK, INHBA, INHBB, IRAK2, IRF1, IRF2, IRF5, IRF7, ITGA2, ITGA2B, ITGA4, ITGA5, ITGAL, ITGB1, ITGB2, ITGB3, ITPR1, ITPR2, ITPR3, JMJD1C, KCNA5, KCND3, KCNE1, KCNE3, KCNE4, KCNH2, KCNIP2, KCNJ2, KCNJ3, KCNJ5, KCNQ1, KIF9, KIT, KITLG, KLHL41, KLRG1, KPNA2, LACC1, LAMB1, LAMB2, LAMB3, LAMP1, LAMTOR5, LAT, LCK, LCP1, LCP2, LDLR, LEFTY2, LEPR, LGALS9, LIAS, LIF, LIFR, LIG4, LIPA, LMOD1, LMOD2, LMOD3, LOX, LOXL2, LOXL3, LOXL4, LRRC32, LTB, LTB4R, LTBP1, LTF, LUM, LY75, LYN, MAFF, MAFG, MAFK, MB, MCTS1, MDK, MERTK, MFAP4, MFGE8, MFN2, MGAT1, MGAT4A, MGAT4C, MGLL, MICAL1, MIF, MITD1, MMP11, MMP14, MMP15, MMP17, MMP19, MMP2, MMP21, MMP25, MMP28, MMP9, MMRN1, MOG, MPV17, MPZL3, MRC1, MYBPC1, MYBPC3, MYC, MYD88, MYH11, MYH14, MYH3, MYH6, MYH7, MYH9, MYL12A, MYL3, MYL4, MYL6, MYL6B, MYL9, MYLK, MYLK3, MYO1E, MYOF, MYOM1, MYOM2, MYOM3, MYOT, MZB1, NAIP, NAMPT, NCAM1, NDNF, NECTIN1, NECTIN2, NEDD4, NEDD4L, NFAM1, NFE2, NFE2L2, NFKB1, NFKB2, NFKBID, NFKBIZ, NID2, NINJ1, NKX2-5, NLRC4, NLRP1, NOS3, NOTCH1, NOTCH2, NOX4, NPC1, NRG1, NRP1, NRP2, NTN4, NTNG2, NTRK3, NUCKS1, NUP153, NUPR1, OGG1, OLFML2A, OLFML2B, OLR1, OSM, OSMR, P2RX1, P2RX3, P2RX4, P2RX6, P2RX7, P2RY12, P2RY8, P3H4, P4HA1, PABPC4, PABPN1, PAPSS2, PARK7, PARP10, PARP4, PARP9, PBXIP1, PC, PCBP1, PCSK5, PDGFB, PDGFRA, PDHB, PDIA6, PDPK1, PEAR1, PGAM2, PGK1, PHB2, PIK3CA, PIK3CD, PIK3CG, PIK3R1, PIK3R5, PKP2, PLA2G4A, PLA2G4C, PLA2G6, PLAT, PLAU, PLAUR, PLCG2, PLD3, PLEK, PLGRKT, PLN, PLSCR1, PNMA1, POLB, POSTN, POU5F1, PPP1R13L, PRCP, PRDX2, PRDX4, PRDX5, PRKACA, PRKAR1A, PRKAR2B, PRKCD, PRKCH, PRKD1, PRKG1, PROK2, PRTN3, PSTPIP1, PTAFR, PTBP1, PTGER2, PTGER3, PTGER4, PTGFR, PTGIR, PTGS1, PTGS2, PTN, PTPN6, PTPRQ, PTX3, PXDN, PYCARD, QSOX1, RAB1A, RAB27A, RAB43, RAB7A, RAD51B, RAN, RARRES2, RBPJ, RCC1, RCSD1, REL, RELB, RIPK1, RIPK2, RNF207, RPS6KA5, RRAGA, S100A10, S100A8, S1PR3, SAA1, SAA2, SCG2, SCN1B, SCN2B, SCN3B, SCN4B, SCN5A, SCYL3, SECTM1, SELE, SELP, SELPLG, SERPINA1, SERPINA3, SERPINA5, SERPINB2, SERPIND1, SERPINE1, SERPINE2, SERPINF2, SERPING1, SERPINH1, SFRP2, SGCA, SH2B2, SH2B3, SH3PXD2B, SIGLEC1, SLAMF8, SLC11A1, SLC1A5, SLC20A2, SLC39A8, SLC3A2, SLC4A3, SLC6A8, SLC7A11, SLC8A1, SLC9A1, SMOC1, SMPD1, SMPX, SMTN, SNTA1, SNTB1, SOSTDC1, SOX9, SPCS1, SPCS3, SPINK5, SPINT1, SPINT2, SPOCK2, SPP1, SPTBN4, SSPN, ST3GAL1, ST3GAL3, ST3GAL4, ST6GAL1, ST6GALNAC2, ST6GALNAC3, ST6GALNAC4, ST7, STAB1, STAC2, STAC3, STAT3, SULF1, SULF2, SYK, SYNM, TBX2, TBX20, TBX3, TBX5, TBXA2R, TCAP, TEC, TFPI, TFPI2, TFRC, TGFB2, TGFB3, TGFBI, TGFBR1, TGFBR3, THBD, THBS1, THEMIS2, THSD4, TICAM1, TIMP1, TIRAP, TLL2, TLR2, TLR3, TLR4, TLR5, TMC8, TMEM38B, TMOD1, TMOD2, TNF, TNFAIP3, TNFAIP6, TNFRSF11B, TNFRSF14, TNFRSF1B, TNFSF10, TNFSF13, TNFSF13B, TNFSF14, TNFSF4, TNNC1, TNNC2, TNNI1, TNNI3, TNNI3K, TNNT1, TNNT2, TNNT3, TNXB, TOLLIP, TP53, TPCN1, TPCN2, TPM1, TPM3, TPM4, TPST1, TRDN, TREM1, TREX1, TRIL, TRIM16, TRIM55, TRIM63, TRPM4, TRPV1, TSKU, TSLP, TSPAN2, TSPAN32, TTN, TUSC2, TWSG1, TYMS, UNC13D, UTRN, UVRAG, VAMP8, VAV1, VAV3, VCAM1, VEGFA, VPS28, VPS33B, VPS37D, VPS45, VTA1, VWA1, VWF, WAS, WNT10B, WNT2B, WNT5A, WNT5B, WNT9A, WT1, YWHAE, ZC3H12A, ZFP36, ZFPM2, ZNF580, ZNF639
